Paper: PMC6451637
Source: Rummagene, which extracts columns of genes from supplementary tables. Genes are given as human symbols even where the study used another organism, and not in the table's order.

Column: NIHMS80355-supplement-Supplemental_Information.docx-0-Unnamed_0
Caption: the Irx5-KO mice weighed on average 42% less (p < 0.001) than WT littermates (**Figure S1A**)
Genes (35): GCHFR, ANPEP, GPNMB, CD74, MFAP5, VGLL3, MYOF, CD44, ARHGDIB, IL1RN, ADSS1, HSD11B1, RAB31, SRPX2, CCN5, SH3BGRL3, FSTL1, SYNPO2, CTSK, LEP, NPR3, PTPRE, GPR34, RAC2, ACACA, BGN, RGS1, PRUNE2, TYROBP, NIBAN2, LAPTM5, PALLD, COL6A2, ITGB5, GASK1B
